Paper: PMC9529248
Source: Rummagene, which extracts columns of genes from supplementary tables. Genes are given as human symbols even where the study used another organism, and not in the table's order.

Column: elife-79128-supp2.xlsx-Sheet1-Supplementary_File_2_Shared_proteins_from_Venn_diagrams_Figure_2_-_figure_supplement_1_b-d
Caption: BioGrid tool - https://thebiogrid.org/; S6K1, mTOR, UBL4A, XPO1, and HSP90AA1 (Figure 2—figure supplement 1c, **Supplementary file 2**)  Shared proteins from Venn diagrams
Genes (10): C1QBP HSP90AA1 ILF2 MYL6 PCNA RCN2 RPS27 RPS6KB1 TCP1 TUBA1C

Column: elife-79128-supp2.xlsx-Sheet1-Unnamed_1
Caption: BioGrid tool - https://thebiogrid.org/; S6K1, mTOR, UBL4A, XPO1, and HSP90AA1 (Figure 2—figure supplement 1c, **Supplementary file 2**)  Shared proteins from Venn diagrams
Genes (10): CCT5 DNAJA2 MYH10 MYH9 RFC2 RFC3 RPS10 SF3B3 SLC25A6 TUFM

Column: elife-79128-supp2.xlsx-Sheet1-Unnamed_2
Caption: BioGrid tool - https://thebiogrid.org/; S6K1, mTOR, UBL4A, XPO1, and HSP90AA1 (Figure 2—figure supplement 1c, **Supplementary file 2**)  Shared proteins from Venn diagrams
Genes (10): AGK ATP5PD DNAJA1 RAN RPN2 RPS19 RUVBL1 SAMHD1 SLC16A1 SLC25A13

Column: elife-79128-supp2.xlsx-Sheet1-Unnamed_3
Caption: BioGrid tool - https://thebiogrid.org/; S6K1, mTOR, UBL4A, XPO1, and HSP90AA1 (Figure 2—figure supplement 1c, **Supplementary file 2**)  Shared proteins from Venn diagrams
Genes (10): AIFM1 ATAD3A ATP5F1C COXFA4 LBR PRKDC PSMD3 SFXN1 SLC25A11 UQCRC2

Column: elife-79128-supp2.xlsx-Sheet1-Unnamed_4
Caption: BioGrid tool - https://thebiogrid.org/; S6K1, mTOR, UBL4A, XPO1, and HSP90AA1 (Figure 2—figure supplement 1c, **Supplementary file 2**)  Shared proteins from Venn diagrams
Genes (10): BAG2 CAD CCT4 CDC37 DDB1 DDOST HSD17B12 MSH6 PNO1 PRDX2

Column: elife-79128-supp2.xlsx-Sheet1-Unnamed_6
Caption: BioGrid tool - https://thebiogrid.org/; S6K1, mTOR, UBL4A, XPO1, and HSP90AA1 (Figure 2—figure supplement 1c, **Supplementary file 2**)  Shared proteins from Venn diagrams
Genes (5): HSP90AA1 MTOR RPS6KB1 UBL4A XPO1

Column: elife-79128-supp2.xlsx-Sheet1-Unnamed_8
Caption: BioGrid tool - https://thebiogrid.org/; S6K1, mTOR, UBL4A, XPO1, and HSP90AA1 (Figure 2—figure supplement 1c, **Supplementary file 2**)  Shared proteins from Venn diagrams
Genes (7): ACTA1 ELAVL1 HSP90AA1 POLDIP3 RPS6 RPS6KB1 TRIM25

Column: elife-79128-supp4.xlsx-Phosphorylation_site-Unnamed_1
Caption: that S6K1 binds to and phosphorylates Cdk1 on serine 39 (Figures 2 and 3, **Supplementary file 4**)  Phosphorylation sites in vitro kinase assay
Genes (37): ANK3 ATP6V1C1 B3GALT2 CD276 CDC42EP3 CFAP46 COLGALT1 DCLRE1A DKK4 FAM149A FERRY3 IFT38 KCNT2 KRT13 LAMA3 MSH3 MSH6 NEXMIF OR5M3 PDK1 PDPK1 QRICH2 RAD50 RBM28 RELA RPL3 RPS6 RPS6KB1 SOX5 SPATA2 SPTAN1 SULT1C3 SV2A SVIL USP32 UTP4 ZBTB21

Column: elife-79128-supp1.xlsx-Table_S1-Unnamed_1
Caption: of which 164 were identified by both mass-spectrometry pull-down assays (Figure 2—figure supplement 1a, **Supplementary file 1**)  Mass Spectrometry.MS results of pull-downs performed on HEK293 cells transfected with Halo-Tag (HT)-S6K1 isoforms as described in section meterials and Methods. Proteins that were found bound to either of the (HT)-S6K1 isoforms by both methods are highlighted in yellow (total of 164 matches)
Genes (373): AAAS AARS2 ABCB6 ABCB7 ABCD3 ABHD12 ABHD16A ACADM ACADSB ACAT1 ACSL1 ACSL3 ADPGK AFG3L2 AGK AGPAT3 ALDH18A1 ALDH1B1 ALDH3A2 ARF4 ARF5 ARL6IP5 ARL8A ARL8B ASPH ASPHD2 ATAD3A ATL2 ATP13A1 ATP1A1 ATP1B3 ATP2A2 ATP5F1A ATP5F1B ATP5F1C ATP5ME ATP5MG ATP5PB ATP5PO AUP1 B3GAT3 BAG2 BAK1 BPNT2 BSG BST2 C1QBP CAD CAND1 CANT1 CCDC124 CCDC127 CCDC47 CCT2 CCT3 CCT4 CCT5 CCT6A CCT7 CCT8 CDC37 CDK1 CDKAL1 CIRBP CLN6 CLPTM1L CLPX CLTC CNP COA1 COMT COMTD1 COPA COQ5 COQ8B COX15 COX20 COX5A COX5B COX6C COX7A2 COX7A2L COXFA4 CPT1A CPT2 CYB5R1 CYC1 DARS1 DCAKD DDOST DERL1 DHRS3 DHRS7B DNAJA1 DNAJA2 DNAJC11 DNAJC19 DNAJC7 DPM1 DPY19L1 DPY19L3 DYNC1H1 EARS2 ELOVL4 EMC6 ERGIC3 ERLIN2 ERMP1 ETFA EWSR1 EXD2 FAF2 FAM20B FAM3C FAR1 FASN FASTKD4 FDFT1 FKBP8 FUNDC2 FUS GALK1 GALNT2 GATD3 GCDH GCN1 GGCX GLS GNAS GNB2 GNPAT GOSR2 GPR180 HADHA HADHB HAX1 HDHD5 HLA-C HM13 HMGN2 HSP90AA1 HSPA13 HSPA8 HUWE1 IARS2 IDH3B IDH3G IPO7 KPNA2 L2HGDH LBR LCLAT1 LGALS3BP LMAN1 LMAN2 LMF2 LPCAT1 LPGAT1 LRPPRC LSM14A MARCKS MBOAT7 MCCC2 MCM7 MCU MGST2 MICOS13 MLEC MMGT1 MOGS MPC2 MPV17L2 MRPL16 MSH2 MSH6 MTARC1 MTCH1 MTFP1 MTHFD1L MTX2 NAMPT NCLN NDUFA10 NDUFA13 NDUFA3 NDUFA9 NDUFAF2 NDUFC2 NDUFS1 NDUFS2 NDUFS3 NDUFS8 NDUFV1 NME3 NNT NRAS NSDHL NSF NUP93 OAT OCLN OPA1 OXA1L PDCD6 PDHB PEX16 PFKL PFKP PHGDH PIGG PIGK PIGT PMAIP1 PMPCB PNO1 POR PPOX PREB PRKDC PSMC2 PSMC4 PSMC5 PSMD2 PSMD3 PTRH2 PXMP2 RAB10 RAB11A RAB12 RAB13 RAB14 RAB18 RAB1A RAB21 RAB23 RAB24 RAB2A RAB32 RAB35 RAB4A RAB5A RAB5C RAB6A RAB6B RAB7A RAB8A RAB8B RAB9A RABL3 RALA RAN RAP1B RARS2 RDH11 RDH14 RER1 RHOB RHOT1 RHOT2 RMDN3 RPL11 RPL21 RPN1 RPN2 RPS18 RPS19 RPS27 RPS3 RPS6KB1 RUVBL1 RUVBL2 S100A11 SACM1L SAMHD1 SAR1A SCAMP1 SCAMP2 SCAMP3 SCARB2 SCCPDH SCO2 SDF4 SEC22B SEC61A1 SELENOI SFXN1 SFXN4 SGPL1 SHMT2 SLC16A1 SLC1A5 SLC25A1 SLC25A10 SLC25A11 SLC25A13 SLC25A19 SLC25A20 SLC25A24 SLC25A3 SLC25A4 SLC25A5 SLC25A6 SLC27A2 SLC2A8 SLC30A7 SMIM12 SMPD4 SPCS2 SPNS1 SPTLC1 SPTLC2 SRPRB SSR3 SSR4 STARD3 STAT1 STT3A STX12 STX17 STX7 SUCLG1 TAP1 TAP2 TAPBP TBL2 TCP1 TECR TIMM21 TIMM29 TIMM50 TM7SF2 TM9SF1 TM9SF4 TMED10 TMED4 TMED9 TMEM11 TMEM126A TMEM177 TMEM214 TMPO TMTC3 TMUB1 TMX2 TNPO3 TOMM22 TRABD TRIM4 TRIP13 TUBA1C TUBB TUBB4B TUBB6 TUFM UBA2 UBL4A UFL1 UFSP2 UNC45A UQCC6 UQCR10 UQCRC2 UQCRQ VAMP7 VAMP8 VAPA VAPB VARS2 XPO1 XPO5 XPO7 YIPF6 YME1L1

Column: elife-79128-supp1.xlsx-Table_S1-Unnamed_7
Genes (252): ABCD3 ABCF2 ACADM ACAT1 ACLY ACOT8 ACOT9 ACSL3 AFG3L2 AGK AGPS AIFM1 ALDH1B1 ALDH2 ARAF ARCN1 ARF4 ARF5 ARL1 ARMC6 ATAD3A ATP1A1 ATP2A2 ATP5F1C ATP5MG ATP5PB ATP5PD ATP5PO ATXN10 AUP1 AURKB BAG2 BANF1 BSG C1QBP CAD CAND1 CCT2 CCT3 CCT4 CCT5 CCT6A CCT7 CCT8 CDC37 CDC45 CDIPT CDK1 CDKAL1 CEPT1 CHP1 CLPX CMC1 COPA COPB1 COPB2 COPE COPG2 COX15 COX7A2L COXFA4 CYC1 DARS1 DDB1 DDOST DDX20 DERL1 DHRS7B DNAJA1 DNAJA2 DNAJC11 DPM1 DYNC1H1 EBP ECPAS EEF1B2 EEF1G EEF2 EHD4 ERLIN2 ESYT2 ETFA EXOC4 FAF2 FANCI FAR1 FASN GANAB GCAT GCDH GCN1 GET4 GTF2H4 HACD2 HACD3 HADHB HAX1 HELLS HNRNPM HNRNPU HSP90AA1 HSPA9 HSPB1 HUWE1 ILF2 IPO7 IPO9 IRS4 KPNA2 KPNB1 L2HGDH LBR LDHA LDHB LMNB2 LPCAT1 LRPPRC MAGT1 MBOAT7 MCM7 MDN1 MED23 MGST3 MLEC MMS19 MSH2 MSH6 MT-CO2 MTOR MYH10 MYH11 MYH9 MYL6 MYL6B MYO1A MYO1B MYO1C MYO6 NAMPT NDUFA10 NDUFA13 NDUFA9 NDUFS2 NDUFS3 NSF NSUN2 NUP93 OAT ORC5 OXA1L PABPC1 PCBP2 PCNA PDHB PEX3 PFKL PFKP PGAM5 PNO1 POLR2B PRDX2 PRKDC PSMC2 PSMC4 PSMC5 PSMD2 PSMD3 PSMD6 RAB13 RAB14 RAB1A RAB21 RAB2A RAB35 RAB5A RAB8A RAB9A RAN RARS2 RCN2 RDH11 RER1 RFC2 RFC3 RGS11 RHOG RHOT2 RPN2 RPS19 RPS27 RUVBL1 RUVBL2 SAMHD1 SBSN SCAMP3 SCO2 SEC61A1 SF3B3 SFXN1 SFXN2 SFXN4 SLC16A1 SLC1A5 SLC25A1 SLC25A10 SLC25A11 SLC25A13 SLC25A6 SLC33A1 SMC2 SMC3 SMC4 SMPD4 SPTLC1 SPTLC2 SRPRB SSBP1 SSR4 STOM SURF4 TBCD TCP1 TECR TELO2 THADA TIMM29 TIMM50 TMCO1 TMED10 TMEM126A TNPO1 TNPO3 TOMM22 TOMM40 TRAM1 TRIP13 TUBA1C TUBB6 TUFM UBE3C UBL4A UCK2 UNC45A UQCRC2 USP9X WDR6 XPO1 XPO5 XPO7 XPOT YME1L1 ZW10
